Paper: PMC10806268 (part 134 of 167)
Source: Rummagene, which extracts columns of genes from supplementary tables. Genes are given as human symbols even where the study used another organism, and not in the table's order.

Column: mmc5.xlsx-h_all_v2022_1_Hs_symbols-Unnamed_680
Genes (257): ACTB, AIMP1, ANGPT4, AP1G2, APOA2, APOA4, APOH, AQP6, ARGFX, ARHGEF5, ARL6IP4, ARRB2, ASCL1, ASMTL, ATG5, ATP5IF1, ATP6V0A4, ATP6V0B, ATP6V1G2, AURKC, BARD1, BDH2, BMP7, BMX, BRK1, BTBD18, BTC, C3, C5AR1, CACNA1H, CBFA2T2, CCDC8, CCL18, CCL21, CCL5, CCNB1IP1, CCNG1, CCNK, CD200, CD247, CD53, CDH26, CEP85, CFLAR, CHP2, CIP2A, CLPB, COA4, CYP2W1, CYP4F3, DDR1, DDX47, DGCR8, DUOX2, DYNLL1, EHD3, EIF4H, EIF6, ESRP1, FGF16, FIG4, GALNT11, GBA2, GK2, GOLGA6A, GOLGA8S, GPRC5C, GSS, H2BC3, HAP1, HCN1, HLA-A, HLA-B, HMGN1, HNF4A, HNRNPU, HOXA3, HSF1, HTRA1, HUS1, IDE, IFT52, IGF1R, IL3, IL33, INHA, INHBB, INO80, INSRR, IRF2BPL, IRS1, ITGA1, KALRN, KATNBL1, KCNA1, KCNB1, KCNF1, KCNH1, KCNJ4, KCNJ5, KCNMA1, KDM2B, KIF16B, KIF18A, KISS1, KLF3, KLK10, KLRC1, KPNA5, KPNA7, KRT34, KRT38, KRT85, KRTAP4-12, LDHB, LEP, LGALS3, LHCGR, LPL, MAP7, MAPT, MARK1, MCM6, MDFI, MFAP5, MFSD2A, MSR1, MTF1, MTMR12, MUC21, MYO5B, MYORG, MYPN, NANOS1, NCOR1, NDUFA7, NFE2L2, NKAP, NOTCH4, NPY5R, NRBP2, NRG1, NRXN1, NTRK2, NUDT16L1, OR56A5, OR6F1, ORAI1, OVGP1, P2RY11, PDGFB, PDHA1, PER1, PF4, PGK1, PHOX2B, PIGA, PIN1, PITX3, PKIA, PLA2G2F, PLAT, PLCG2, POLR2H, PPP1R11, PPT1, PRDX2, PRKCA, PRKCG, PRKDC, PSMD12, RAB8A, RAC1, RARA, RARG, RBM17, REST, RGS21, RGS8, RHOA, RIN2, RNF8, RPL10L, RPL27A, RPS19, S100A2, SCN4B, SCN5A, SCO2, SEMA6A, SERPINA10, SERPINE2, SF3B5, SHROOM4, SIAH1, SIRT6, SLC2A10, SLC35B3, SLC39A10, SLC6A1, SLCO1A2, SLIT1, SMAD7, SMOC2, SMURF1, SPARC, SPI1, SREBF1, SRPK1, SRSF7, STAC, STAT6, STK4, SUCNR1, SUFU, SYNJ2BP, SYT5, SYT7, TBC1D14, TCTN1, TEX2, TIGAR, TIMP3, TJP1, TLR7, TMEM106B, TOMM70, TRPV4, TSC1, TXN, UBA52, UBL7, UGT1A6, UNC5C, USP1, USP36, USP7, VEPH1, VPS25, VPS35L, WDR77, WNK1, WNK4, WNT4, XDH, XRCC5, YEATS2, YTHDF1, YWHAB, ZBTB16, ZC3H14, ZDHHC21, ZFAND1, ZNF214, ZNF304, ZNF592, ZSCAN22

Column: mmc5.xlsx-h_all_v2022_1_Hs_symbols-Unnamed_681
Genes (258): ABCC1, ACADVL, ACER2, AGRN, AMIGO1, APOA4, APP, AR, AREL1, ARF4, ARHGAP6, ARL3, ASCL2, ASF1B, ASIC1, ATP2B3, ATP5ME, ATP6V0A1, ATR, AURKA, B2M, BARHL2, BAZ1B, BCL6, BIRC3, BLK, BMPR1A, BPNT2, BRAF, BRCA2, BRSK2, CALR, CBL, CCL19, CCL24, CCND1, CCNH, CD36, CDC20, CDKL1, CENPK, CFI, COL18A1, CORO1B, CRNKL1, CST7, CTAGE1, CTR9, CWC25, CYP26B1, DDX3Y, DEFA1B, DEFB104B, DPRX, DRAXIN, DUSP11, ECHDC1, ECRG4, ECSIT, EHD2, ETAA1, FBXL17, FBXL22, FOXP2, GAL3ST3, GARIN1B, GMCL1, GOLGA8J, GSTA1, H4C5, HEG1, HHEX, HLA-C, HMGA1, HNF4G, HOXA13, HOXA4, HOXB6, HSF2, IAPP, IFI16, IFNE, IGF2R, IGFBP7, IL6, INHBA, INHBC, INS, IQGAP1, IRGM, ITGA3, ITGB1BP1, KAT2B, KCNA2, KCNAB3, KCNJ5, KCNJ6, KDM4D, KIT, KLRC2, KRT35, KRT37, KRT86, KRTAP1-5, LEPR, LETM1, LGALS9, LIPA, LOXL3, LRP1, LRP2, LRP8, LST1, LTB4R2, LTC4S, MAP1LC3B, MAPK7, MARS1, MBP, MCCC1, MCM7, MDM2, METTL14, MICALL2, MKKS, MORF4L2, MSX2, MYADM, MYO6, NCOR2, NDNF, NDUFA8, NOS1, NPAS1, NRCAM, NRXN2, NUSAP1, ONECUT1, OR10A6, OR14K1, P2RX7, PAK1, PCGF2, PCID2, PCNA, PDGFB, PDGFRA, PDHA2, PDPK1, PDX1, PGC, PIGC, PITX1, PJA1, PKD2, PLAU, PLCG1, PLEC, PLEK, PLXNA3, PNPLA2, POLR3D, PPARA, PPARG, PPFIA3, PRKCD, PRR5L, PRTN3, PTGS2, PTK2, PTN, PTPRC, RAB25, RAD9A, RAMAC, RB1, RCC2, RDH8, RGN, RGPD6, RIC8A, RNF4, ROBO4, RPL14, RPL28, RPL36AL, RPS20, S100A3, SAP30L, SART1, SCN5A, SCN7A, SCNM1, SCNN1B, SDC1, SERPINB8, SERPINE2, SH3RF1, SIPA1L2, SKAP1, SLC22A1, SLC26A5, SLC28A3, SLC35H1, SLC3A2, SLC61A1, SLC6A4, SLIT3, SMAD6, SOCS1, SOX17, SPATA20, SPINK2, SREBF1, STC1, SUMO4, SYBU, SYK, SYNPO2L, SYT8, TAC1, TAS2R43, TEK, TGFB1, THAP11, TIMP4, TLNRD1, TLR3, TNFSF4, TNMD, TNPO1, TP53INP2, TRIM25, TRMT10C, TRPC5, TRPM1, TUBB3, UBA1, UGT1A5, UGT1A8, USP2, USP44, UVRAG, VAMP2, WDR20, WNK3, WNT16, WNT3A, YBX3, YWHAE, YWHAG, ZBTB4, ZFHX4, ZFP36, ZFP36L2, ZMAT5, ZNF215, ZNF571

Column: mmc5.xlsx-h_all_v2022_1_Hs_symbols-Unnamed_682
Genes (257): ABHD17C, ABRAXAS1, ACTG1, ACVR2A, ACVRL1, ADAM17, ADGRG1, AGFG1, AKAP1, ALS2, AP4M1, APBB1, APP, AQP9, ARG1, ARHGAP44, ARID4A, ATP10A, ATP2B1, ATP5F1D, ATP5PF, ATP6AP1, ATP6V0A4, AZI2, AZU1, BARD1, BMP5, BMPR1B, BMPR2, CAPG, CAT, CCDC187, CCL20, CCR2, CDC73, CDK5R1, CEACAM1, CHMP1B, CNBP, CNOT12, CNTNAP4, COXFA4, CSDE1, CXCL10, DAZ4, DDR2, DMAP1, DNAH11, DNAJA3, DNAJB2, DOCK6, DPH5, DUOXA2, DUXA, ECSCR, EHMT1, F2RL3, FAT4, FOXO4, FTO, FURIN, FZD5, GCNT3, GMCL2, GOLGA8T, GOLPH3, GPR68, GSTM1, H2AC8, HAND1, HCAR3, HDAC9, HIC1, HLA-DPA1, HMOX1, HNRNPAB, HOXA5, HPSE2, HSF4, IFI16, IFIT1B, IFNGR2, IL1A, IL23A, IL7, INPP5D, INS, IPO5, IRS2, ISL1, ITGAV, JAK3, JPH1, KCNA3, KCNAB2, KCNH2, KCNJ10, KCNJ6, KCNJ8, KDR, KIDINS220, KLHL13, KLRC3, KRT36, KRT81, KRTAP3-1, LEP, LGALS3, LHX1, LIPC, LITAF, LPCAT2, LRP1, LRP2, LRP3, MAGEA1, MARCHF5, MAS1, MCF2, MCTP1, MDC1, MDM4, ME1, MIB2, MICAL1, MME, MOAP1, MSGN1, MTM1, MTMR6, MYO7A, NANOS1, NCF1, NDUFA9, NIT2, NKD2, NOS2, NOX4, NPAT, NRP2, NUP155, OR2S2, OR2W3, OR4X1, PAX2, PDE3B, PDGFRA, PGLYRP1, PGR, PIGF, PIK3CB, PIK3R4, PITX2, PKIB, PKLR, PLAUR, PLCG2, PLIN1, PLK1, PLPP5, PLSCR1, POF1B, POR, POU2AF1, PPARD, PPP1R9A, PRELID3B, PRKAR1A, PRKCD, PRKD1, PRM2, PSEN1, PTEN, PTK2, PTK6, RADIL, RAF1, RAPGEF6, RBP4, RC3H2, RGPD2, RMDN1, RND3, RNF5, RNGTT, ROBO1, RPL29, RPP25, RPS21, S100A4, S100P, SARS2, SCN7A, SCN8A, SEMA7A, SERPINB9, SESN2, SLC15A3, SLC22A3, SLC5A1, SLC9A8, SMAD7, SOCS3, SOS1, SPDYC, SPP2, SPTBN4, SPTSSB, SREBF2, SRR, SSTR1, SSTR5, STC1, STIM1, STK11, STRIP2, SVBP, SYT12, SYVN1, TACR1, TAF1, TAF3, TFR2, TGFB2, TIPE2, TLE6, TLL1, TMEM119, TMSB10, TNC, TNFSF13, TNFSF4, TRIM26, TRIM64B, TRPV4, TSG101, UGT1A7, UGT1A9, UNC5A, USP15, USP28, USP29, USP4, VCP, VN1R2, VRK3, XCL1, YEATS4, YTHDC2, YWHAZ, ZBTB7A, ZC3H12A, ZCRB1, ZFP36, ZNF622, ZNF771, ZNF850

Column: mmc5.xlsx-h_all_v2022_1_Hs_symbols-Unnamed_683
Genes (253): ABCC11, ABCG2, ACBD4, ACOD1, ACTA2, ADAM15, ADGRB1, AKIRIN1, AMOTL2, ANGPTL8, ANKRD50, ANXA6, AP1AR, APAF1, APEH, APOB, AQP1, ARHGAP28, ARHGEF2, ARID4B, ATG7, ATP6V1A, ATP7A, BAAT, BAD, BAG1, BAK1, BAX, BAZ1B, BCL2, BCL7A, BMP6, BMPR2, BPIFA1, BRPF1, CACNG2, CALD1, CAMK2D, CAMP, CARD14, CASR, CBL, CCDC88A, CCL21, CCNA2, CCNJ, CD1D, CD200, CD4, CD40, CD81, CDC40, CDC42, CDK5RAP3, CENPO, CFAP141, CH25H, CHD8, COMMD4, COX4I2, CSDE1, CUL4B, CX3CL1, DBNDD1, DCP1A, DOCK10, DYSF, EDF1, EIF2AK4, FIGLA, GARIN1A, GM2A, GOLGA8K, GOLPH3, GREM2, GSTM2, H1-0, H4C4, HDAC7, HELZ2, HIF1A, HLA-DQA1, HNRNPH3, HOXA6, HOXC9, HSPA1A, HSPA5, HYAL1, IER5, IFI27, IGL, IL1B, INS, INSIG1, INSL3, IRS1, ITGA1, ITGB1, ITSN2, JARID2, JMJD8, KBTBD13, KCNA4, KCNJ1, KCNJ8, KIF9, KIR3DL2, KLF4, KLHL9, KLRD1, KMO, KRT18, KRT9, KRTAP3-2, LACRT, LGALS1, LIF, LIG1, LIMD1, LIPE, LRP4, LRP6, LRRC4B, M6PR, MAGEA3, MAP3K1, MAP3K7, MAPT, MARF1, MAVS, MAX, MBIP, MDK, MECP2, MFSD2A, MYB, MYO7B, NABP1, NANOS3, NCEH1, NCF1, NDUFA10, NEUROG3, NOS3, NPM1, NR1H4, NR2E1, NR3C2, NRGN, NRP1, NRROS, NUP133, OPHN1, OR2T8, OTOR, PARP16, PARVA, PAX3, PCYT1A, PDHB, PHB1, PIAS1, PIGH, PIK3CG, PITX3, PKM, PLEC, PLRG1, PML, PORCN, POU2F1, POU3F3, PPARG, PPM1A, PRDX1, PREX1, PRNP, PSAP, PSMC3, RAB11A, RAD23A, RAPGEF2, RDX, REPS2, RFPL4A, RIOK1, RNF112, ROBO2, ROGDI, RPL31, RPS23, S100A5, SBDS, SCN8A, SCN9A, SCNN1G, SEMA4A, SEMA5A, SERPINB10, SKIL, SLAMF8, SLC22A12, SLC22A2, SLC27A1, SLC39A13, SLC5A2, SLF1, SMARCA2, SMURF1, SPI1, SPRR2A, SRY, SSRP1, SSTR2, STK11, STX1A, SUCNR1, SYK, TACR3, TAF7, TAS2R20, TBC1D13, TBC1D24, TFRC, TGFB3, TIPE3, TLL2, TMBIM1, TMED9, TMEM14B, TNFRSF14, TNFRSF4, TPCN1, TRIM49C, TRMT10C, TTPA, TUBB1, TUBB8, UBA52, UBE2D3, UBQLN3, UGT1A4, USP14, USP17L2, USP29, UVRAG, VN1R3, VRK1, VTCN1, WIPF3, ZBTB7A, ZFP36, ZMYM1

Column: mmc5.xlsx-h_all_v2022_1_Hs_symbols-Unnamed_684
Genes (256): ACSL5, AGBL2, AIFM1, AIMP2, APBB2, APEH, APOBR, APRT, AR, ARAF, ARF4, ARG1, ARHGEF5, ARNT, ARTN, ATP6V1B1, ATP6V1G2, ATP7A, AXIN2, BAIAP2L2, BDH2, BECN1, BIRC7, BLM, BMP6, BMP7, BTF3, BTK, CALHM2, CALML4, CAPN3, CAV1, CBR1, CCL22, CD2, CD40LG, CDH1, CDK5RAP2, CEP83, CFLAR, CLDN20, CLDN5, CNOT12, CNOT4, CNTN2, COL21A1, CPXM1, CRB3, CREB3L1, CUL4A, CX3CL1, CXCL12, DAP3, DDA1, DDX39B, DENND10, DLL4, DNAJA4, DOCK4, DPF2, DYNLL2, ENO4, ERGIC2, EXOSC4, FADS1, FOXA3, GALR2, GPR176, GSDMD, GSTM4, H2BC7, HAND2, HDAC7, HECW2, HES4, HIVEP1, HLA-DQA2, HOXA7, HSP90AA1, HSPA1B, IFT122, IGLL1, IL11, IL1R1, IL20RB, ILDR2, INPP5D, INSR, ITGA3, JUN, KCNA5, KCNH7, KCNJ11, KCNJ2, KCNJ9, KIT, KRT39, KRT73, KRT82, KRTAP9-2, KSR1, LGALS2, LHX8, LIG3, LIG4, LIMK1, LRP5, LZTS2, MAP3K3, MAP3K7, MAPKAP1, MAPT, MCM7, MCOLN1, MCPH1, MECP2, MEF2A, MEIS3, MPHOSPH8, MPL, MRPL16, MRPL58, MYC, MYLK4, MYO9A, NAB2, NANOS3, NDUFAB1, NIBAN2, NLRP9, NOMO3, NOTO, NR1D2, NSF, NSFL1C, NT5C1A, NUP62, OR2T3, OR5D13, P3H1, PALM, PALM3, PAPPA, PAWR, PAX6, PDCD1LG2, PDGFA, PDGFRB, PDK1, PDLIM4, PEAK1, PECAM1, PHF2, PIGQ, PIK3R1, PKD1, PKLR, PLA2G1B, PLSCR1, POM121, POP5, PPFIA2, PPID, PRKAG1, PRKDC, PRMT1, PSEN1, PSMD10, PTK2, PTPN1, PTPN11, PUM1, PYROXD2, RAB17, RAB41, RAD1, RAD23B, RAP1A, RD3, RELA, RELB, RELL1, RGS11, RIC1, RIPK2, RIPOR2, RNF113A, RNF213, RNF25, ROCK1, RPL32, RPS24, RPS3, RPTOR, S100A6, SCN10A, SCN9A, SCYL2, SDHAF3, SEMA6A, SERPINE1, SERPINF2, SERPINI1, SESN3, SFRP1, SFXN3, SHMT1, SLC22A4, SLC22A6, SLC26A6, SLC45A3, SLC5A3, SLIT2, SMARCA4, SNAI2, SPDYE4, SPHK2, SPN, SPTAN1, SRGAP2C, SSTR3, SSX1, STIL, STX1A, STX3, STXBP3, SYCE3, TAF3, TAS2R30, TGFB1, THBS1, TIMELESS, TIMMDC1, TJP2, TLCD2, TLR8, TM4SF5, TMEM106B, TMPRSS15, TNFSF18, TYK2, UBE2G2, UBE2K, UBE2Q2, UCKL1, UGT1A1, UPK1B, VCP, VN1R4, VWC2, WAS, YBX1, ZKSCAN3, ZNF117, ZNF304, ZW10

Column: mmc5.xlsx-h_all_v2022_1_Hs_symbols-Unnamed_685
Genes (259): ADAM9, AGRN, ALG1, AMH, AP3B1, APEX1, APLN, APOL1, ARG2, ARHGEF4, ARHGEF5, ARL6IP4, ARMCX1, ASB4, BAD, BAP1, BARHL2, BMP2, BMP4, BPI, BRDT, BRSK1, BSG, BTG2, BTRC, BUB1, BUB3, C14orf39, CADM3, CALCA, CALY, CAPRIN2, CASK, CAV3, CBLB, CBLL1, CCDC39, CCDC88A, CCL23, CCND3, CD3E, CD47, CD8A, CDC45, CDHR1, CDK5R1, CDKL1, CENPH, CERS5, CHMP6, CLIC3, CLIC5, CNTNAP1, COP1, CPTP, CRIPT, CRYBA4, CSMD1, CUL3, DDX41, DNAJC1, DPF2, DUSP7, DYNC1LI1, DYNC2H1, EGLN1, ERMN, FADD, FADS1, FADS3, FBXL12, FITM2, FOXI3, GID4, GNL3L, GOLGA6C, GPR84, GRHL3, GSTP1, H3C7, HDAC4, HELZ, HIVEP2, HK1, HLA-DRA, HNRNPU, HOXA9, HOXD10, HSP90AB1, HSPA5, IFI35, IGSF1, IGSF9, IL15, IL4, INPPL1, INTS4, ISL1, IST1, ITGAV, ITGB3, JCAD, JUND, KCNA6, KCNJ10, KCNJ14, KCNJ3, KCNK4, KCNQ1, KCTD10, KIF4B, KNG1, KRT19, KRTAP1-3, KRTAP26-1, KRTAP9-3, LAPTM5, LATS1, LGALS3, LHX9, LIMK1, LIMK2, LTA, LTBP2, LTF, MAP1LC3B2, MAP2K1, MAP2K6, MAP3K12, MAP3K4, MARK3, MAS1, MDM2, MEF2A, MEF2C, MMP26, MNT, MPP1, MYF5, MYO19, MYO9B, MYOCD, NDUFB1, NEURL1, NLRP10, NMUR2, NOD2, NOTCH1, NR4A2, NRAS, NRBP2, NSD2, NSMCE4A, NTF3, OOEP, OPRM1, OR10R2, OR5D16, PAX1, PDK2, PDX1, PIAS4, PIGX, PIK3CB, PITX3, PKD2, PKM, PLA2G12B, PLAC8, PLAT, PLCG2, PLK1, PML, PPARG, PPM1B, PRAMEF5, PRCP, PRKAR1A, PRKN, PSEN2, PSMF1, PTGFR, PTK6, PTPN2, PURA, QTRT1, RAP1B, RARS2, RBBP6, REST, RGS2, RGS9, RHOG, RNF207, RP1, RPL34, RPS25, RPS3, RPS4X, RTN4IP1, S100A7, SCGB1A1, SCN10A, SCN3B, SCNN1A, SDC1, SEMA5A, SERPINB13, SHISA7, SHMT2, SIDT2, SIRT6, SIX4, SKIC8, SLC10A1, SLC12A9, SLC22A5, SLC25A3, SLC35B2, SLC8A2, SMAD3, SMARCA2, SNX14, SPG7, SRC, SRGAP2, STAT1, STRA6, STS, STX4, TARBP2, TAS2R31, TBC1D13, TBC1D23, TCP1, TGFB2, THBS1, THOC6, THSD4, TICAM2, TICRR, TLR9, TMEM259, TNF, TNRC6C, TSPO, TXNL4B, TYRO3, UBA5, UBE2L3, UGT1A3, VLDLR, VN1R5, VTCN1, WASHC2A, WDR48, WNK4, ZNF107, ZNF335

Column: mmc5.xlsx-h_all_v2022_1_Hs_symbols-Unnamed_686
Genes (255): ABCC8, ACKR3, ACTB, ADGRB1, ALKBH5, ANGPT1, APC, APOE, ARNT, ASAP1, ATM, ATP6V1B2, ATRX, AURKAIP1, AURKB, BARD1, BCAS3, BCL11A, BCL2L1, BMP7, BRAF, BUB1B, CACNA2D2, CADPS, CAPN13, CCDC47, CCL24, CHUK, CLDN11, CLMN, CUL2, CUL4B, CUL5, CYP26B1, DAZAP2, DND1, DNM3, DOCK5, EVX2, FAM110A, FAM20A, FAM20C, FFAR2, FHOD3, FXYD1, FZD3, FZD9, GAS7, GMPS, GOLGA6D, GOLGA8N, GPCPD1, GPSM3, GSTZ1, H2AC4, H4C15, HACD4, HK2, HLA-DRB1, HNRNPA1, HOXA10, HS6ST1, HSPA1A, HYAL2, IFIH1, IFIT2, IFT25, IHH, IL17A, IL33R, IL6, INIP, INSL3, IRAK1, IREB2, IRGM, ITGA2, ITGB1, ITPKB, KCNA7, KCNJ10, KCNJ11, KCNJ16, KCNJ4, KEL, KNSTRN, KPNA1, KRT1, KRT83, KRTAP9-8, KXD1, LAPTM5, LGALS3BP, LMBRD1, LMNA, LRRK1, LTK, MAN2A1, MAP2K2, MAP3K5, MAP6D1, MAZ, MB, MCM7, MEF2C, MEIG1, MEIS2, MPP2, MRPL48, MSGN1, MSL1, MSX1, MTDH, MYF6, MYO10, NCOA2, NCOR2, NDUFB2, NEIL1, NEK5, NELFE, NLRP14, NTF4, NTN1, NUDT9, NXN, OR2T29, OR5W2, P4HTM, PALM, PARN, PAX2, PCNT, PDCL, PDGFRA, PDGFRB, PDP1, PFN1, PIEZO1, PIK3CD, PKNOX1, PLAAT2, PLAT, PNP, PRAMEF9, PRKAR1B, PROM1, PRPF18, PRRX2, PSME1, PTH, PTN, PTPRG, RAB22A, RAB4B, RASGRF1, RBM15, RDX, REP15, REST, RGN, RHOC, RHOH, RNASE7, RNF103, RNF185, RPL13, RPL35A, RPS26, RPS3, RPS6, RUNX1, S100A7A, S100A8, SCARB2, SCEL, SCNN1A, SCNN1B, SDC2, SEH1L, SELENOS, SEMA4G, SEPTIN5, SERPINI2, SFRP1, SFRP2, SH3RF1, SHISA6, SKP2, SLBP, SLC11A1, SLC22A5, SLC25A12, SLC25A28, SLC25A35, SLC25A37, SLC25A46, SLC26A6, SLC45A2, SLC4A2, SMARCA4, SMPD3, SNAP25, SNX22, SOCS5, SPAG9, SPHK1, SPOP, SRI, STAT3, STING1, STMN1, STXBP1, SUMO1, SYT7, TAAR6, TAOK1, TAS2R38, TCP1, TEC, TENM2, TENM3, TEX14, TGFB3, TIA1, TIGAR, TIMP1, TLR3, TLX2, TMEM108, TMPRSS4, TNFAIP2, TNFRSF11A, TREM2, TRNAU1AP, TXNDC17, TXNDC5, TYROBP, UBE2I, UMOD, UMODL1, USP37, USP5, WDR5B, WHR1, WNK3, WNT1, XIAP, YTHDF2, YWHAB, ZBTB21, ZBTB48, ZNF212, ZNF705A, ZNF771

Column: mmc5.xlsx-h_all_v2022_1_Hs_symbols-Unnamed_687
Genes (255): ABCC8, ABHD1, ABHD6, ACACA, AGTRAP, AKAP4, ALKAL1, ALS2, AMIGO1, ANAPC7, ANGPT2, ARF4, ARG2, ARHGAP4, ARHGDIA, ARHGEF2, ARRDC3, ARSL, ASAH2, ASB2, ASIC2, ATF1, ATG3, ATP2B2, ATP5IF1, ATP6V0C, B2M, B3GALT4, BIRC5, BLK, BMAL1, BMI1, BRK1, BUB1B, C19orf12, C1QBP, CACNB3, CAPN2, CARD9, CCL25, CD4, CD59, CD8B, CDK15, CDK5RAP2, CLDN10, CLEC18A, CLEC4D, CLIP1, CLTCL1, COQ8B, CPAP, CRIPTO, CSRP3, CTDP1, CTNNBIP1, CTSA, CUL1, CUL4A, DCTN4, DDX18, DNASE2B, DNER, EIF2AK2, ENAH, FABP12, FAM20A, FXR1, FXR2, FXYD3, FZD5, GBP7, GLTP, GMCL2, GOLGA8M, GPR148, GUCY1A2, H2BC10, H4C14, HDAC7, HECW2, HLA-DRB3, HOXA13, HOXA3, HPDL, HPGD, HSPA1B, IFIT1, IFNA1, IFNA2, IKBKB, IL18, IL18R1, IL1A, ING3, INSL4, IQGAP1, IRF3, IRF4, IRF8, ITGA3, ITPR1, KAT6A, KCNA10, KCNJ12, KCNJ5, KCNK1, KCNK5, KEAP1, KIF5A, KLHL31, KRT84, KRTAP17-1, LAMTOR1, LEAP2, LIPT1, LPA, LTBP3, MAGT1, MAML1, MAP4K4, MARCHF5, MC1R, ME1, MEIOSIN, MEIS1, MEN1, MET, METTL14, MMRN2, MNX1, MOB3B, MPST, MRPL35, MRPL57, MRPS23, MTMR6, MUC1, MYEF2, MYOC, NDUFB3, NMRK1, NPFF, NR4A3, NRDC, NUDT2, OR8H2, ORC2, OXTR, PANK1, PAX3, PGK1, PIGX, PIH1D1, PIK3CB, PIK3CG, PIM3, PINK1, PLA2G1B, PLAU, PLXNA3, PLXNA4, PMAIP1, PML, POP5, PPARG, PRAMEF10, PRC1, PRICKLE3, PRKN, PRKRIP1, PRNP, PSAP, PSAPL1, PSME2, PTGS2, PTPN1, PTPN6, PTPRO, PTPRZ1, PTTG1, RAB14, RAB24, RAB8A, RELA, RET, RGS2, RHAG, RHBDF1, RHOA, RILP, RPL36AL, RPS27, RPS6KB1, S100A9, SAP130, SCGB1A1, SCNN1B, SCNN1D, SDC4, SEBOX, SEMA6A, SEPTIN4, SERP2, SFRP5, SHANK3, SHROOM2, SLC11A1, SLC12A3, SLC17A7, SLC29A3, SLC35B2, SLC6A4, SMARCB1, SMO, SOCS3, SPHK1, SPOUT1, SRP14, STAT6, STAU1, STXBP2, SYNPO2L, TAF10, TAS2R3, TAS2R4, TERF1, TH, THOC5, TLR1, TMEM161A, TNFAIP3, TP63, TRIM21, TRPV4, TSEN34, TSPAN33, TTC21B, UFD1, UGCG, USP3, USP7, VAMP2, VAPA, VARS2, VCAM1, VPS13C, WNK2, WNT4, WRN, ZNF506, ZNF568, ZNF581, ZNF860, ZPR1

Column: mmc5.xlsx-h_all_v2022_1_Hs_symbols-Unnamed_688
Genes (256): ACR, ACSM5, ACTB, ACVR2B, ACVRL1, AFAP1, AKTIP, ANGPT4, APOC1, ARHGEF5, ASPH, ATP6V0A1, ATP7A, AURKA, BAX, BDNF, BIRC6, BMP8B, BMPR1B, BRCA2, BUB1B, C1orf146, CABP4, CAPN3, CAPRIN2, CARMIL1, CBFA2T3, CD5, CD84, CDC50A, CDK1, CGAS, CHCHD10, CHST6, CIITA, CPNE3, CUL3, CXCL12, CYP26B1, CYSLTR2, DIRAS2, DNAI2, DNAJC3, DNAJC6, DOCK7, DPH5, ENPP2, EXOSC9, FAR1, FIGLA, FNIP2, GDF15, GGNBP2, GUCA1A, H2AC7, H4C1, H4C12, HFE, HK3, HLF, HNRNPK, HOMER1, HOXA5, HOXB1, HRAS, HRH1, HSP90AB1, HSPA8, IFIT2, IFIT3, IFNA2, IFNE, IGF2R, IL1A, IL1B, IL23A, IL6R, ILK, INSM1, INTS3, IRF7, IRF9, IRS1, ITGA4, ITGB1BP1, JAK2, JAK3, JHY, KATNAL1, KBTBD7, KCNB1, KCNJ13, KCNJ6, KCNK2, KCNQ1, KHSRP, KIF5B, KLF13, KMT2D, KRAS, KRT85, LCP1, LGALS4, LOX, LPL, LRAT, LRRC26, LTF, LYN, MARVELD3, MCC, ME2, MED1, MEN1, MESP1, MTA2, MTMR7, MVK, MYL10, MYO1G, MYOD1, NAP1L4, NDUFB4, NEXN, NGRN, NME9, NOG, NPRL3, NRP1, NTRK2, OR8H3, OTUB2, OVOL1, P2RX7, PAQR6, PARD6A, PAWR, PAX4, PCBP2, PDGFRB, PDK3, PGR, PHC3, PHF14, PIK3R1, PIM1, PKMYT1, PLAG1, PLAUR, PLCD4, PLOD1, PLSCR3, PML, POF1B, POLA1, POU4F1, PPL, PPP1CA, PPP1R12C, PPP4R4, PREX1, PRKAR2A, PRPF39, PSPH, PTEN, PTK7, PTPN11, PTPN2, PTS, RAB29, RAB8A, RCC2, REL, RETN, RFPL1, RGN, RGS4, RIOX2, RPL27A, RPL37, RPS27A, RPS9, RTCB, RTP2, S100A11, S100A8, S1PR2, SASH3, SCG2, SCNN1D, SCNN1G, SECISBP2, SERPINE2, SFRP1, SIGLEC16, SIRAL1, SLC15A3, SLC16A1, SLC1A5, SLC27A1, SLC30A2, SLC34A1, SLC4A4, SLC4A9, SLC5A4, SLX1A, SNN, SOD1, SOX17, SQSTM1, STAT2, STX11, STXBP3, SUPT4H1, SURF1, SUSD2, TACR1, TAS2R4, TBC1D24, TEK, TERF2, TFAP2E, TFPI2, THEMIS, THSD7B, THY1, TLR1, TLR2, TLR9, TMED9, TMUB1, TNNI3, TOMM20L, TRADD, TRIB3, TRIM39, TRIM41, TSLIG2, TSPY2, TUBA3C, TUBD1, UCHL5, UMOD, UNC13C, UNG, USP38, VAMP2, VGF, WIZ, XCL1, XPA, XPO4, YTHDC2, ZNF703, ZNF724, ZNF879

Column: mmc5.xlsx-h_all_v2022_1_Hs_symbols-Unnamed_689
Genes (254): ABCC3, ABCC6, ABCC8, ACTB, ACTN4, ADAMTS17, ADAMTS20, AGBL5, AHI1, AIFM1, ANGPTL1, ANKRD53, ARHGAP6, ART1, ATP5F1D, ATP6V1C1, AURKAIP1, BAX, BCAS3, BCL10, BCL11A, BMP4, BMPR1A, BOC, BORA, C3, CARD11, CBLN1, CBR4, CCAR2, CCDC134, CCL3, CCNA2, CD6, CD70, CDK13, CELA2A, CHMP3, CNOT6, COXFA4, CPNE3, CPSF7, CUL2, CWC15, CX3CL1, CXCL8, CYP2S1, DDA1, DENND1C, DERL2, DIP2B, DUOX1, DYNLRB2, EIF3L, ELMO1, ENKD1, ERRFI1, FABP5, FAM209B, FERMT1, FMN1, FSTL1, FZD9, FZR1, GBA3, GRAMD1C, H2BC14, H2BC26, H3-4, H4C2, HAMP, HAND1, HIF3A, HLCS, HLX, HMBOX1, HNRNPL, HOXA7, HOXB2, HRH2, HSPA9, HSPD1, ID2, IFIT3, IFNA1, IFNA4, IFNA7, IFT74, IGF1, IGFBP1, IL1B, IL2, ILDR2, INHA, INO80, INO80D, INPP5E, INSR, IRS1, ITGB1, ITGB1BP1, JUN, KCMF1, KCNC1, KCNG4, KCNJ14, KCNJ8, KCNMA1, KCNQ4, KEL, KIDINS220, KIF5C, KLF9, KLHL25, KNDC1, KPNA7, KRT86, LGALS9, LPAR5, LRIT3, LTK, MAP2K2, MAPKAPK3, MC4R, MCCD1, MCL1, MEF2C, MEIG1, MET, METTL16, METTL3, MFHAS1, MITF, MKI67, MRPS33, MSANTD1, MTMR4, MYC, MYOG, MYOM1, NAV3, NCMAP, NCOA5, NDUFB5, NEUROD4, NSF, NTRK3, OPN1MW, OR5T3, OXSM, P4HB, PA2G4, PAX2, PAX5, PICK1, PIN1, PIP, PIP4K2C, PLAGL1, PLN, PLOD2, PLPP6, PLPP7, POLE, PPIA, PPIL1, PRKAR2B, PRKDC, PRMT2, PROM1, PSAP, PSMA2, PTCD3, PTGDS, PTK2, RAB7B, RAD9A, RELA, RHAG, RHOA, RHOB, RHOG, RNF20, RNF4, RPL37A, RPS15A, RPS28, RSPH1, S100A10, S100A9, SCGB2A1, SCNN1G, SELP, SEMA6A, SERPINA6, SERPINB5, SF3B6, SHANK1, SHH, SHISA8, SIX4, SKIL, SLC17A6, SLC29A2, SLC30A3, SLC4A11, SLC5A5, SLC7A5, SLIT2, SLIT3, SMARCC1, SOS1, SPATA31C2, STAT5B, STK10, STK11, SUFU, SUPT5H, TAS2R16, TBC1D10C, TBC1D23, TEK, TEP1, TERT, TIPIN, TLR2, TLR3, TMEM108, TMEM67, TNF, TNN, TOLLIP, TOMM70, TRAPPC6A, TRIP13, TRPC1, TUBA1A, TUBE1, TWSG1, ULK1, USP32, UVRAG, VAMP7, VAV1, VCP, VIL1, VPS4B, WNK1, WNT4, XPC, ZC3H12A, ZC3H6, ZNF391, ZNF716

Column: mmc5.xlsx-h_all_v2022_1_Hs_symbols-Unnamed_690
Genes (254): ACP3, ADAM9, AIFM2, ALS2, AMTN, ANGPTL2, APBB1, APEX1, APOE, AR, ARHGAP40, ARHGDIA, ARHGEF38, ARL6, ASAH2, ASCL1, ASIC3, ASS1, ATG3, ATP6V1E1, AURKC, B2M, BAIAP2L2, BAK1, BCAS3, BCL3, BCL6, BCL7C, BIRC6, BLOC1S3, BMAL1, BMP7, BMPR1B, BMPR2, BNC1, BRI3, C3AR1, CA10, CALD1, CALR, CCL11, CCL19, CCL2, CCL5, CD46, CD74, CDC5L, CDK5RAP1, CEACAM1, CFAP91, CHEK1, CHRNA10, CILP, CNOT6, COLQ, CPNE6, CRACD, CRLF2, CUL1, CXCR1, CYFIP1, DCXR, DHFR, DIXDC1, DLG5, DNAH7, DNAJB12, DNAJB9, DOCK10, DUSP26, DYNLRB1, EIF3H, EIF4ENIF1, ELOVL2, ENPP2, EXOSC3, EYS, FASLG, FFAR4, FOXH1, FTO, FUZ, GGTLC2, GID4, GPR15LG, H3C10, H4C3, HHIP, HLA-DPB1, HLA-DRB5, HMGB1, HMGCR, HOXA11, HOXB3, HPN, HSPB1, HSPE1, HTR1A, ICE2, ID4, IFNA2, IFNA5, IFNB1, IFT74, IGFBP6, IL1R1, ILRUN, INHBA, ISLR2, ITGB1, ITGB2, KCNB2, KCNC2, KCNJ15, KCNK2, KCNK4, KCNK9, KCNMB1, KIF5A, KIF7, KIT, KRT18, KRT39, LIF, LMAN1L, LNX1, LRP1, LSM2, MAP3K4, MAPK1, MAPKAP1, MAPKAPK2, MEPCE, MINK1, MLH1, MRPL20, MRPS17, MYADM, MYD88, NAP1L1, NAV2, NCOA1, NDUFA8, NDUFB6, NEURL1, NEUROG3, NHERF4, NIP7, NT5E, NUB1, OLA1, OR5T1, PAF1, PAX6, PCDH8, PCGF6, PDK3, PDPK1, PDX1, PER1, PIP4K2A, PKD2, PLA2G6, PLAGL2, PLCL1, PLOD3, PLP1, PNPLA2, POU2AF1, PPP1CA, PRDM1, PREX1, PRKAG3, PRKCD, PRKCI, PRP4K, PRR5L, PSMA5, PTPRC, QKI, RAD1, RAD17, RET, RMND1, RNF5, ROCK1, ROCK2, ROR1, RPL38, RPS29, RREB1, S100B, SCGB2A2, SELE, SERPINE2, SESTD1, SGK1, SIGLEC10, SLC25A31, SLC26A6, SLC27A1, SLC30A4, SLC34A3, SLC5A6, SLC6A1, SLIT2, SLPI, SMARCC2, SNAP23, SOX2, SPDL1, SPEF2, SPMIP10, STAT6, STMN1, STX1A, SUV39H1, SYK, TAF15, TAF7, TAS2R1, TBC1D10C, TBC1D14, TEKT3, TERF1, TESK1, TLR3, TLR4, TLR9, TNFRSF1B, TOMM5, TP53I3, TRAK2, TREM2, TRIM46, TRMT112, TRPC3, TUBA1C, VAMP2, VCAM1, VDAC2, VIM, VN1R1, WDR1, WNK4, WNT4, XKR7, XPO1, XRCC1, YIPF1, ZFP57, ZFYVE28, ZNF727, ZNF830

Column: mmc5.xlsx-h_all_v2022_1_Hs_symbols-Unnamed_691
Genes (253): ABITRAM, ACP4, ACVR1, ADGRB1, ADGRB2, ADGRG6, ADO, ANGPTL3, AP1G1, APAF1, APBB1IP, APC, APLP2, APOC2, APP, ARF6, ARHGAP23, ARHGDIB, ARHGDIG, ARV1, ASCL2, ATP2B3, ATRAID, BAIAP2L2, BANK1, BAX, BCL6, BCL7B, BCL7C, BMPR2, C19orf12, C1QTNF12, C5, CAAP1, CACNA1I, CALCR, CCL19, CCL2, CCL21, CCL3, CCND3, CCNK, CD81, CHMP1A, CLEC12B, COQ8B, CTSB, CXCR2, DERL1, DRAXIN, DUOX2, DYNC2I2, EEA1, EIF2AK3, ELAPOR1, ERRFI1, EXOSC1, FAM161A, FANCM, FASTKD3, FKBP7, FOXB2, FOXO4, FRMD8, GADD45B, GHRL, GLRX2, GPATCH1, GRHL3, GUCA1B, GZF1, H3C2, H4C9, HES1, HMGB2, HOXA13, HOXB4, HRH1, HSD17B11, HSP90AA1, HTR1B, HTR3B, IDI2, IFNA2, IFNA4, IFNA6, IGFBP5, IL17D, IL1RAP, IL6, INHBB, INPP5E, IRAK1, IRX4, ISL1, ITGB3, KCMF1, KCNC3, KCNJ16, KCNJ9, KCNN1, KIDINS220, KIF14, KIF20B, KIF5B, KLF11, KLHL6, KLK5, LAPTM5, LCK, LMOD3, LOXL2, LRP2, LRP4, LYN, M6PR, MAFG, MAP3K13, MAP3K5, MAP3K9, MAPK3, MCIDAS, MDFI, MFGE8, MFHAS1, MKS1, MLH1, MS4A3, MT3, MYOT, NAP1L2, NAPA, NDUFB7, NEB, NECTIN1, NELFE, NOL7, NR1D2, NR4A3, NRXN1, NTHL1, OLFM2, OR6V1, OR8K1, OTUD7B, PDCD1LG2, PDK4, PGR, PHOX2B, PID1, PIK3CD, PIK3CG, PKD1, PKM, PLP2, PMM1, POLR2D, POLR3K, PPARG, PPP1CB, PPP1R14D, PRKCE, PRKD1, PRKN, PROX1, PTBP2, PTGIS, PTPN3, PTPN5, PTPRF, RAD21, RHOA, RHOB, RHOT2, RNASE10, RND2, RNF6, RP1, RPL39, RRBP1, RUBCNL, RYR2, S100A6, S100G, SAV1, SEC14L1, SELP, SERPINF2, SERPINH1, SH2D1B, SHB, SHROOM3, SLC10A7, SLC1A1, SLC22A17, SLC25A53, SLC6A1, SLC6A2, SLC71A1, SLFN11, SMARCA2, SMARCD1, SMC6, SMYD3, SNAI2, SNCA, SOX9, SPATA31A6, SPHK2, SPSB2, SRSF9, STIMATE, STING1, STK11, STMN1, STX3, STXBP1, SUFU, SYT1, SYT12, TAS2R9, TAT, TBC1D24, TBX20, TBXT, TCAP, TERF1, TESK1, TFRC, TLR4, TLR5, TMEM219, TMX3, TNFRSF25, TOP1, TRIM27, TRIM48, TRIM8, TRMO, TRPC4, TRPC7, USP17L4, VAMP7, VPS13C, VPS35, VRK1, VSIR, WAS, WDPCP, WNT5A, XRCC2, YWHAB, ZNF81

Column: mmc5.xlsx-h_all_v2022_1_Hs_symbols-Unnamed_692
Genes (253): AAGAB, ABCG1, ABHD17B, ABHD6, ABLIM1, ACSL5, ADGRB1, ADRA2B, AGPAT3, ALKBH6, AMIGO3, ANGPTL4, ANLN, AQP1, ARHGAP4, ARHGEF2, ARL2, ATAT1, ATF4, ATP2B4, ATP6AP1, ATXN7L3, BCL7B, BEX4, BFSP2, BIRC2, BIRC7, BLK, BMI1, BOLL, C5AR1, CACNA1H, CALM1, CAPRIN2, CAPZA3, CCAR1, CCDC120, CCL19, CCL21, CCL5, CCN1, CCNE1, CD276, CD9, CDC25C, CDKL4, CHAC1, CHD6, CHMP7, CLSTN2, CXCL10, CXCL11, CXCL8, CXCR4, CYRIA, DBF4B, DCLK1, DDX51, DEFA5, DNAJB9, DNAJC25, DYNC1H1, EIF5A2, EIF6, ENPP2, EPS8L1, FABP9, FAM170A, FBXL15, FOSL1, GAB2, GGNBP2, GPR37L1, GUCA2A, H2AC13, H2BC8, H3C3, HACD1, HAND2, HMGA1, HOXB2, HOXB5, HP1BP3, HRAS, HRH2, HSP90AB1, HTR1D, IFI30, IFNA5, IFT20, IL1RN, IP6K2, IQGAP1, IRF1, ITGA1, ITGB6, ITGBL1, JCAD, KAT8, KCNAB3, KCNJ10, KCNK1, KCNN4, KIF5C, KLHL9, KLK13, KTN1, LAT2, LCP2, LIMS1, LIN7A, LPL, LRP5, LRP6, MACC1, MAD1L1, MAP3K10, MED1, MEN1, METTL3, MMP2, MOCOS, MSRB1, MSX1, MT-ND5, MYO19, MYRF, NCKAP5, NDUFA9, NDUFB8, NECTIN2, NEUROD4, NIN, NOD2, NOX4, NR3C2, NRROS, NTS, NYAP2, ODAM, OGT, OR2A12, OR5M9, OTOF, PARN, PDE2A, PDPK1, PECAM1, PIP4K2A, PITX1, PITX2, PKD1, PKD2, PKN1, PKP1, PLG, PLSCR1, PMM2, PNPT1, POLR2G, PPM1D, PPM1F, PPP1CC, PPP1R8, PRKCQ, PSMB1, PTAFR, PTCD3, PTK2, PTPN1, PTPN11, PTPRC, PTPRO, RAB43, RAB8A, RAD23A, RHBG, RHEB, RNF26, RNF34, RNF6, ROCK1, RPGRIP1, RPL41, RPS3, RPTOR, S100A13, S100P, SARS1, SCIMP, SEMA4C, SERPINB7, SERPINC1, SGCD, SH3RF3, SHLD2, SIRT7, SIX1, SLC25A18, SLC25A37, SLC6A3, SLC71A1, SLIRP, SMAD3, SMAP1, SMARCA4, SMARCA5, SMARCD2, SOD1, SORCS2, SOX10, SPATA31D4, ST8SIA2, STX4, SULF2, SUMO4, SYCP1, SYK, SYT4, TAF1, TAS2R8, TBC1D8B, TBX10, TCF21, TERF2, TFAP4, TGFB1, TICAM2, TIPE3, TLR5, TMEFF1, TMEM250, TMSB4X, TNFSF18, TP53INP2, TPBG, TREM2, TRIP10, TRPC5, TXNRD1, UBAC2, USP17L2, USP17L3, VPS36, VPS39, WASF1, WNK1, XBP1, XRCC3, YJEFN3, YWHAE, ZBTB7B, ZDHHC13

Column: mmc5.xlsx-h_all_v2022_1_Hs_symbols-Unnamed_693
Genes (257): ABCD3, ABHD13, ACADVL, ACVR1, ADIPOQ, AGPAT4, AKNA, ANGPTL5, APH1A, APOC3, AQP1, AQP2, ARHGAP6, ARHGEF5, ARSB, AS3MT, ATAD3B, ATM, ATP13A1, ATP5F1E, ATP6V1D, ATP7A, ATXN2, BBS1, BCL7A, BIRC2, BLOC1S3, BRCC3, BTAF1, BYSL, C1QA, C4A, CACNA1G, CACNA2D4, CALM1, CAMLG, CAPRIN1, CARD9, CARS2, CAV3, CAVIN4, CCL19, CCL21, CCL24, CD19, CD244, CD34, CD4, CELF4, CEP57, CHTF8, CLDN1, CLEC6A, CLIP1, CRADD, CSMD1, CYP21A2, DBF4B, DBNDD2, DDRGK1, DEFA4, DERL1, DGKK, DIAPH3, DIP2B, DNASE2B, ERAP1, FABP9, FAM20C, FBXO11, FHOD3, FOXO1, FURIN, GEMIN7, GET1, GFRA4, GGTLC1, GHRL, GLP2R, GMNC, GPR173, GPR55, GUCA2B, H2AC15, H2AC18, H3C12, H3C8, HASPIN, HELB, HOXB3, HOXB6, HSF1, HSPD1, HTR1E, IFI16, IFNA6, IFNA7, IFNB1, IL10, IL2, INS, IRF6, IRF8, ITGA2, ITGB5, KCNC4, KCNJ11, KCNK2, KCNQ1, KDR, KIT, KMT2A, KMT5A, KRT80, LARP7, LCP1, LGI1, LGMN, LHX8, LIMK1, LIPF, LPA, LRP1, LRP5, LSS, LYN, MAFA, MAGOHB, MAP3K11, MAPK7, MDK, MED12, MED18, MEST, MET, MFF, MMP2, MOV10L1, MRPL20, MSX2, MYLK, MYO1C, NBL1, NDFIP1, NDRG4, NDUFB9, NMNAT3, NOD2, NR2F2, NR4A1, NRP1, NSD2, NTSR1, NUDT2, NUSAP1, OR2A1, OR5M10, P2RY12, PAK1, PAWR, PAX7, PCK1, PDPK1, PIF1, PITX2, PITX3, PKD2, PKD2L1, PKHD1, PLA2G1B, PML, POLR1B, PPP1R9B, PRKCA, PRKCZ, PRMT1, PRPH, PRSS53, PTK6, PTMA, PTN, PTOV1, PTPN12, PTPRS, PTX3, RAB7A, RAD23B, RAPGEF2, RASIP1, RC3H2, RHOA, RHOF, RHOH, RIT2, RNF8, RNMT, RORA, RPL36A, RPL5, RPS6KA4, RTN4, RUFY1, S100B, S100Z, SELENOT, SERPINF2, SLC2A4, SLC6A4, SMARCD3, SNRPA1, SON, SOX15, SPATA31D3, SSH3, STAMBPL1, STK33, STXBP1, SYN1, SYNGAP1, TACR2, TAF4B, TAF7, TAS2R38, TAS2R7, TBC1D14, TBC1D8B, TCHP, TERF2IP, TERT, TFAP4, TICAM2, TMEM214, TMEM38B, TMF1, TMIGD1, TRIB3, TRIL, TRIM64C, TRIM72, TRPC6, TWIST1, TXNDC2, UBXN1, USP30, USP47, VAMP2, VAMP3, VCX3A, VWC2, WLS, XCL1, XRCC4, YWHAB, YWHAG, ZFP36, ZNF530, ZW10

Column: mmc5.xlsx-h_all_v2022_1_Hs_symbols-Unnamed_694
Genes (254): ACVRL1, ADPRM, AHNAK, AKR1C4, ALDH6A1, ANAPC1, ANGPTL6, APEX1, APP, ARF1, ARF6, ARHGAP6, ARL5C, ARNT, ARPC4, ARRDC3, ASCL2, ASIP, ATG16L1, ATP13A4, ATP2B4, ATP5PO, ATP7A, AVP, AVPI1, BAX, BBS2, BDH2, BID, BIRC3, BUB3, C4B, CA3, CABP1, CALCR, CAMK2D, CAPN1, CC2D2B, CCDC136, CCL21, CCL23, CCL5, CCR2, CDC42, CDHR1, CDK5R1, CEBPD, CFC1, CHAC2, CHRNA6, COL18A1, CSRP3, CX3CL1, CXCL11, DCAF10, DEFA6, DIRAS3, DLL4, DNAJC10, ELAPOR1, ELSPBP1, EPB41L5, ERAP1, ESF1, EXOSC5, EXOSC9, FASLG, FBXW5, GFRAL, GNAT3, GNGT2, GPR37L1, GRHL2, GUCY1A1, H2AB1, H2AC16, H2AC19, HAP1, HMX1, HNRNPU, HOXB4, HOXB7, HSPE1, HTR1A, HTR1F, IFIH1, IFNA7, IFNA8, IFNG, IL10, IL12A, IL15, IL33, INSL3, IRS1, ISLR2, ITGA5, ITGB6, ITPKB, KALRN, KAT2B, KCNAB2, KCNJ12, KCNK3, KCNQ2, KIR2DL4, KISS1, KLF5, KLF7, KLHL22, KRT1, LARGE1, LATS1, LEP, LIMK2, LRP2, LTA4H, MACIR, MAGOH, MBTD1, MDM2, MGAT2, MGAT5, MIB1, MOV10, MRFAP1, MRPL24, MTF1, MTMR9, MYO1D, NAIP, NBR1, NCAPG2, NDFIP1, NDUFA13, NDUFB10, NEDD9, NEFH, NHERF1, NICN1, NLK, NLRC4, NOP16, NOS1AP, OR5M1, PAK2, PARP16, PAX2, PAX9, PCK2, PDGFD, PFN3, PHF23, PIGG, PINK1, PITX3, PKD1, PKP2, PLA2G6, PLAG1, PLAUR, PLEKHO1, PLN, PMM2, PNPO, POLR2D, PPP1CA, PRDM6, PRKCE, PRKD1, PRPF38B, PRSS38, PSEN1, PSMB7, PSMD12, PSRC1, PTGDR, PTGS1, PTMS, PTPN11, PTPRA, RAB11B, RAB11FIP3, RAD23A, RAD51, RNF34, RNGTT, ROBO2, ROCK2, RORC, RPL11, RPL23, RPLP0, RPRM, RTCB, RTN4, S100A4, SCUBE1, SERPINF1, SFPQ, SHB, SHH, SIGLEC16, SIX1, SLA2, SLC11A1, SLC25A2, SLC35F6, SLC6A6, SLC9A6, SLTM, SMAD3, SMARCB1, SMARCD1, SMARCE1, SMURF1, SOCS6, SOD1, SORD, SP2, SPATA31D1, STAM, STXBP2, SYN2, TACR1, TARBP2, TAS2R13, TBC1D7, TBX10, TESK1, TFF1, TGFA, TMSB4X, TNF, TNFSF14, TRIM45, TRIML1, TRPM2, TRPV2, TSPAN31, TSPO, UBASH3B, UBC, USP27X, WDR1, WDR44, WNT1, XRCC5, YWHAH, ZC4H2, ZNF205, ZNF713, ZNF749, ZNF850
